Paper: PMC8576024
Source: Rummagene, which extracts columns of genes from supplementary tables. Genes are given as human symbols even where the study used another organism, and not in the table's order.

Column: 41598_2021_1291_MOESM1_ESM.xlsx-Table_S9-Unnamed_6
Caption: 5 × 10–8 from 1,331,010 individuals in the UK Biobank and 23andMe consortium (Fig. **S1**)  Supplementary Information 1
Genes (19): GSDMA, TSPAN14, NEGR1, LSAMP, ARHGEF25, ACBD4, DCAKD, TRAF3, RAD50, KIF18B, ASCC3, SPPL3, SUOX, PHF5A, SMAD3, ALG5, CLEC16A, DAB1, RTEL1

Column: 41598_2021_1291_MOESM1_ESM.xlsx-Table_S10-Unnamed_1
Caption: 5 × 10–8 from 1,331,010 individuals in the UK Biobank and 23andMe consortium (Fig. **S1**)  Supplementary Information 1
Genes (41): TNFRSF6B, GMEB2, NMT1, DAB1, ITPR3, SLC2A4RG, BAK1, MAP4K4, LIME1, IL13, IQCH, RAD50, SUPT20H, ARFRP1, P2RX4, IL1R2, ACBD4, RTEL1, HEXIM1, ZGPAT, PLCD3, DCAKD, IP6K3, LEMD2, UNC119B, CSNK1A1L, SMAD3, GATC, MLEC, ZBTB46, ALG5, SKOR1, P4HA2, CLEC16A, ACADS, STMN3, UQCC2, SPPL3, AAGAB, KIF3A, MAP2K5
